Paper: PMC9133720
Source: Rummagene, which extracts columns of genes from supplementary tables. Genes are given as human symbols even where the study used another organism, and not in the table's order.

Column: fgene-13-868856.nxml--Gene_namacte
Caption: than 3 were screened from the database for subsequent validation which were shown in **Table 3**  Genes screened from the Alzdata databaseYWHAZHDAC1EPHA4ANXA5BAG3ACTBDNAJC6
Genes (7): EPHA4, ACTB, ANXA5, YWHAZ, DNAJC6, HDAC1, BAG3
